Paper: PMC2706387
Gene lists read by software from the paper's tables and supplementary files (Rummagene). Names were converted to human gene symbols, whatever the organism studied; row order is not kept.

Column: v1.xml-Table_1-Gene
Genes (8): CD14, LY96, AKR1C3, TLR4, PTGER4, GAPDH, IL6, PTGES
